Paper: PMC11811202
Source: Rummagene, which extracts columns of genes from supplementary tables. Genes are given as human symbols even where the study used another organism, and not in the table's order.

Column: 41598_2025_89390_MOESM1_ESM.pdf-0-Unnamed_0
Genes (42): ABHD4 ABHD17B ADAMTS14 ABCD4 ABCG1 ADAMTS9 ABCA6 ACSS2 ADM ACY3 ADARB2 ABHD6 ABL1 AASS ADAMTS1 ADAT3 ADIPOR2 LMTK1 ADAMTS4 ABCA2 ACSL1 ACP3 ADGRE5 AAAS ADAMTS7 ABCA8 ABI3 ADAM28 ADGRE2 ADAM15 AAMDC ACTL6A ADAMTSL3 ABHD15 ACKR2 ACER3 ABTB2 ACAN ADAP2 ADA2 ABCD1 ABCC4

Column: 41598_2025_89390_MOESM1_ESM.pdf-0-Unnamed_1
Genes (41): CTNNA3 CUEDC1 CPT2 CRYAB CYP27A1 CTNNA1 CTSH CREB3L2 CPPED1 CRYBG3 CSF2RA CRTAP CPOX CPS1 CSRP2 CXCL16 CRADD CSF3R CSF1R CREB5 CTDSP1 CSF2RB CRTC2 CYB5R2 CXCR4 CR1 CTSV CTNS CYB561D2 CSRP1 CPQ CRTC3 CRB2 CPNE2 CSF1 CTSC CTSS CTPS2 CRISPLD2 CRYL1 CYBA

Column: 41598_2025_89390_MOESM1_ESM.pdf-0-Unnamed_2
Genes (39): SLC4A2 SLC9A9 SLC46A1 SLC39A11 SMOX SNAI1 SLC48A1 SLC45A3 SLC4A5 SNX22 SMPD1 SLC6A9 ERLN SORT1 SLC7A7 SLCO2B1 SNX1 SLC39A1 SOX10 SMIM5 SMC5 SOX2 SNX18 SMAD9 SNX29 SMOC1 SLC44A2 SLC5A11 SLC44A1 SLCO1A2 SLC38A10 SLC9B1 SMARCD2 SOWAHC SNX6 SNAP23 SLCO3A1 SLC8B1 SLC4A9

Column: 41598_2025_89390_MOESM1_ESM.pdf-2-ADORA1
Genes (30): ANKRD40 ALCAM AMPD3 ANKRD18A ANGPTL4 AK2 AGA ADSS1 AKAP3 ALG12 ALPK1 ALDH16A1 ADPRH ANKIB1 AFMID AMOTL2 ALDH3B1 ALOX5AP ANKFY1 AMER2 ANKRD23 AGTRAP ANKRD13A AIF1L AIF1 ALAD ALOX5 AGMO ALDH7A1 ANGPTL2

Column: 41598_2025_89390_MOESM1_ESM.pdf-2-CYP2J2
Genes (28): DAPK2 DDX60 DIPK1C DAD1 DEPTOR CYP4V2 DENND5A DBNDD2 CYTIP CYP7B1 DENND2D DIP2B DAZAP2 DAPP1 DEF6 CYTH1 DISC1 DEPDC7 DHCR7 DAAM2 DENND1C DHFR2 DHFR DDR1 DLL1 DERA DIPK2B DDO

Column: 41598_2025_89390_MOESM1_ESM.pdf-2-KIF13B
Genes (30): KLF15 LDB3 LACC1 LCP1 KYNU LAIR1 KLHL6 LAPTM5 KIF19 LDLRAD3 LAMP1 LDLR KMT5C KIF1C KIF6 LAP3 LDLRAP1 LGALS3BP LGALS9 LAYN KLF3 LBR KLK6 LAMA1 LATS2 LAMP2 LEAP2 KLHL32 KLHL5 LAT2

Column: 41598_2025_89390_MOESM1_ESM.pdf-2-PGGHG
Genes (30): PIK3IP1 PHYKPL PIK3C2B PHLDA3 PIR PIM3 PLCL1 PHF19 PIK3CG PLCG2 PIGT PHC2 PKD1L2 PLAUR PGPEP1 PHLPP1 PILRA PHGDH PHKA2 PIK3R5 PIK3AP1 PHLDB1 PLA2G4C PIEZO1 PIEZO2 PLCB2 PIP4K2A PKP4 PLAAT3 PHACTR4

Column: 41598_2025_89390_MOESM1_ESM.pdf-2-SOX3
Genes (29): SPI1 SPN SPSB1 SS18 STAMBP SOX8 SPDL1 SPRTN SPTLC2 ST18 ST6GAL1 SREBF1 SRPX SPATA13 SRGAP1 SPART SP100 SSH3 SRGAP2B SPNS3 SPAG8 SP1 SP110 SPOCK3 SPP1 ST6GALNAC3 ST3GAL4 SPATA6 SPACDR

Column: 41598_2025_89390_MOESM1_ESM.pdf-3-ANP32B
Genes (8): AOAH ANXA5 APBA3 AP3B1 APH1B AOPEP APBB1IP APLF

Column: 41598_2025_89390_MOESM1_ESM.pdf-3-DNAH10
Genes (9): DOCK2 DOCK1 DNER DNAH17 DNHD1 DOCK4 DNM2 DOCK10 DNAJC22

Column: 41598_2025_89390_MOESM1_ESM.pdf-3-LIFR
Genes (7): LILRB4 LILRA1 LIMA1 LILRB1 LILRA2 LIMS1 LILRA4

Column: 41598_2025_89390_MOESM1_ESM.pdf-3-PLEKHA7
Genes (9): PLEKHG4 PLK3 PLEKHH1 PLEKHF1 PLIN2 PLIN3 PLEKHG3 PLEKHB1 PLLP

Column: 41598_2025_89390_MOESM1_ESM.pdf-3-STK10
Genes (8): STXBP3 SUN2 SVEP1 STXBP2 STRN STK3 STRA8 SUSD3

Column: 41598_2025_89390_MOESM1_ESM.pdf-5-B2M
Genes (26): BGN BIN2 BMP1 BCAN BLNK BACE1 BOK BCHE B4GALT1 B3GNT7 B3GAT2 BAZ1A BEST3 BCL2L12 BIN1 B3GNT5 BNIP2 BEST1 BHLHE41 BMP8B BCAS1 BCL2L11 BBIP1 BAMBI BBX B3GNT9

Column: 41598_2025_89390_MOESM1_ESM.pdf-5-ENPP6
Genes (25): FADS1 ERMN FAM181B ENTREP1 FAM234A FAM124A ERMP1 EPSTI1 ERBIN EVI2B ERBB3 FAM178B ENTPD5 EPM2A ERF EVA1C FAM171A1 EVI2A FAM227B HYCC1 FA2H FAM222A FAM111A FAM114A1 FAM107B

Column: 41598_2025_89390_MOESM1_ESM.pdf-5-PSAT1
Genes (23): PVALEF QDPR PTTG1IP PTMA PSTPIP1 PSMC3IP PSORS1C1 PXN PTGS1 PTPRC PSMB9 PTAFR PTPN6 PSEN1 PTPRCAP RAB20 PTPDC1 PXK PYROXD2 PTBP1 PTP4A2 QKI PSRC1

Column: 41598_2025_89390_MOESM1_ESM.pdf-5-THBS2
Genes (28): THEMIS2 TLN1 TMEM139 TLE4 SLC38A12 TMEM106A TLR3 TMC8 TIMELESS TK1 TMED10 TIPARP TMEFF1 TMEM125 TJP2 TMEM119 TJP1 TMCC3 TMEM123 TLR7 TMEM102 TMC6 TMBIM1 TLR5 TLR1 TLR10 TJAP1 TMC7

Column: 41598_2025_89390_MOESM1_ESM.pdf-6-BST1
Genes (14): C11orf65 BTD C19orf38 C14orf93 C16orf54 ACTMAP C10orf90 C18orf54 C16orf96 BTK POPDC1 BTN3A1 C11orf24 BTBD16

Column: 41598_2025_89390_MOESM1_ESM.pdf-6-FAM88B
Genes (14): FBXO7 FERMT3 FANCB FCGR2A FBXL7 FBXO15 FEZ1 FGD2 FAXDC2 FGF1 FCGR3A FFAR1 FCHO1 FCER1G

Column: 41598_2025_89390_MOESM1_ESM.pdf-6-LRRCC1
Genes (14): MAL LSS MAN2B1 LST1 LSMEM2 LZTS2 MAGT1 MAN2A1 MAP3K8 MAP3K11 MAG LY86 LYL1 LTBP3

Column: 41598_2025_89390_MOESM1_ESM.pdf-6-RAI14
Genes (15): RASGRP3 RAPGEF5 RBCK1 RASL11A RBM38 RASSF2 RALGDS RASL12 RAPGEF3 RASAL3 RBM47 RAVER1 RASSF1 RASSF4 RASGRP4

Column: 41598_2025_89390_MOESM1_ESM.pdf-6-TMEM151A
Genes (11): TMEM156 TMEM154 TMEM229A TMEM38B TMEM209 TMEM179B TMEM235 TMEM165 TMEM218 TMEM273 TMEM39A

Column: 41598_2025_89390_MOESM1_ESM.pdf-9-CDH20
Genes (46): CLN8 CFTR CHST3 CEBPA CDH23 CHST6 CLEC2D CGAS CLK1 CECR2 CDK19 CLTCL1 CHN2 CDK5RAP2 CDK2 CLDN15 CERS2 CLMN CLDN11 CMTM7 CLCA2 CEP85 CDK6 CIITA CGN CLDND1 CHST14 CDK2AP1 CLIC4 CLCA4 CLCN2 CENPB CFAP53 CHRAC1 CDKN1C CDK18 CLEC7A CEP78 CHD7 CLN5 CERCAM CMTM5 CDNF CFL2 CHADL CDR2L

Column: 41598_2025_89390_MOESM1_ESM.pdf-9-HAVCR2
Genes (43): HSD17B3 HEBP1 HIP1R HLA-DMA IFI16 HEATR5A HOMER3 HCK HSPA2 HSD11B1 HPN HMSD HLA-DPA1 HK2 IFI44L HIP1 HMOX1 HOXD1 HIPK2 HBEGF HOMEZ HEPACAM HDAC1 HNRNPF HLA-DRA HHIP HEY2 HPSE HMG20B HCLS1 HTATIP2 HLA-DMB HLA-DOA HS1BP3 ICOSLG HDAC11 HERC5 HSD17B4 IFNGR1 IFIT2 HPGDS HHATL HES6

Column: 41598_2025_89390_MOESM1_ESM.pdf-9-NCKAP1L
Genes (42): NFE2L3 NEK7 NDE1 NKAIN2 NCKAP5 NKX2-8 NFATC2 NKX6-2 NLRP3 NDRG1 NHLH2 NCSTN NKD1 NFAM1 NEMP2 NINJ1 NINJ2 NIPAL4 NPC1 NEU4 NLRC4 NPAS3 NCMAP NPC2 NFE2L2 NEUROG2 NIPAL3 NFKBIA NEO1 NFIA NKX2-2 NLRC5 NFIX NOTCH1 NFATC1 NENF NEK3 NEDD1 NECAP2 NFASC NOD1 NGFR

Column: 41598_2025_89390_MOESM1_ESM.pdf-9-SERHL2
Genes (44): SERPINE3 SGK3 SH3PXD2A SIGLEC10 SGK2 SIGLEC14 SFTPC SERPINB6 SGK1 SHROOM4 SLC10A7 SLAIN1 SHTN1 SERPINF2 SH3TC1 SH3PXD2B SERPINB1 SERTAD3 SH3TC2 SIGLEC8 SHISAL2A SH3BP4 SH3BGR SIGLEC9 SERPINA1 SHROOM1 SINHCAF SHB SHKBP1 SHMT1 SLC11A1 SIPA1 SHC4 SLC12A2 SETD7 SLC12A4 SH2D6 SIRT2 SIK3 SHISA2 SFT2D2 SFT2D3 SIRPB2 SERINC5

Column: 41598_2025_89390_MOESM1_ESM.pdf-9-VAV1
Genes (40): ZFP36L2 YES1 WASHC4 ZFP36L1 ZDHHC9 WHRN WDFY2 VMAC YBX1 ZC3H12A ZEB2 ZCCHC24 WASHC5 XKR8 ZBTB3 WWOX ZCWPW1 VWA1 ZFYVE16 VRK2 VCAN ZBED3 WWC3 WDFY4 WDR81 ZBTB7B ZBTB20 WASF2 ZDHHC11 WDR5B VEZF1 ZHX2 ZBED6 ZFHX4 ZDHHC20 ZBTB37 WAS WNK1 WIPF1 ZFAND4

Column: 41598_2025_89390_MOESM1_ESM.pdf-10-NPL
Genes (32): UNC5B NT5DC1 SPP1 OLIG1 NRIP2 NT5C OR9A2 ELAPOR2 NUAK2 NXPE3 NUTM2D TYMS OLIG2 GAB2 MAL CD9 OPALIN NUDT1 KIF6 SLC35D2 ORMDL2 NUDT13 LGALS3BP NUDT5 MARCKSL1 PAOX CLDND1 OPLAH EEPD1 NRBP2 OLR1 OAS1

Column: 41598_2025_89390_MOESM1_ESM.pdf-10-SLC12A9
Genes (26): SEMA4D SLC25A35 SLC14A1 PIP4K2A SLC2A5 SLC25A1 SLC15A3 SLC31A2 SLC35D2 ANKRD13A SLC16A1 SLC25A13 SPATA13 SLC25A48 SLC16A3 FMNL2 SLC15A4 SLC37A2 SLC26A9 SLC35B2 SLC22A15 SLC25A17 SLC16A8 LRATD2 SLC1A5 SLC24A1

Column: 41598_2025_89390_MOESM1_ESM.pdf-10-ZMAT1
Genes (31): ZNF649 BEST1 ZNF619 CREB3L2 ZNF3 ZNF652 ZNF90 PHACTR4 ZMYND15 ZNF276 TTC31 ZNF217 PTPDC1 ZNF536 ZNF813 ZNF708 AMPD3 ZNF311 ZNF600 ZSCAN32 SH3PXD2A ZNF608 ZNF274 ZNF24 RGCC TRIM62 FRK ZNF107 ZNF621 LRRC1 ZNF664

Column: 41598_2025_89390_MOESM1_ESM.pdf-11-NAGA
Genes (39): CDK2AP1 ADA2 TBXAS1 USP40 ARHGEF40 ANXA5 MARCHF3 LAMP1 ITGB8 TEAD1 CBS TRABD ABHD4 IWS1 DYNLT1 B3GAT2 SH3BGR ASCC2 NFATC1 NUDT5 NINJ1 PTTG1IP KLHL5 ACP3 IL13RA1 FCGR2A P3H2 NPAS3 NFATC2 LIMS1 LYL1 TBL1X PARP4 ATP6V0E1 SLC39A1 NFIA TRIP6 DTX2 PCYT1A

Column: 41598_2025_89390_MOESM1_ESM.pdf-11-PAQR8
Genes (38): LILRB4 H3-3A APBA3 DST LPAR5 SERPINB1 SLC24A1 PTAFR SERPINB6 CPQ BIN2 RELA INPP5D SIPA1 ELF1 PAFAH2 ITGB2 DOCK2 HDAC1 APBB1IP ZFP36L2 UCP2 IKBKB SP100 ALOX5 GM2A RBCK1 HCK CD33 SP1 BHLHE41 IRF2 ATL3 SUSD3 TCF12 SLCO2B1 TMBIM1 ZNF24

Column: 41598_2025_89390_MOESM1_ESM.pdf-11-CNPPD1
Genes (39): DDX60 AQP6 SLC12A4 PXN TLR3 RBP1 BTN3A1 SLC44A2 MYLK PGPEP1 PBLD CDK2 GGTA1 MOB3C B4GALT1 PSAT1 KCNN3 SMOX GPM6B WWOX BNIP2 RMDN1 SMOC1 BCAN ZBTB20 LOXL3 EPM2A NECAP2 CPED1 TMEM119 PLD2 BTD FAM181B RNF32 ARPC1B MTHFD2 CHST14 FADS1 RGS10

Column: 41598_2025_89390_MOESM1_ESM.pdf-11-TMCC3
Genes (39): AIF1L S1PR5 EFNA1 LSS GOLGA7 TALDO1 TMC6 GCLC HIP1R MAP6D1 PRR5L TMEM273 FAM124A EVI2A MOSPD2 RHOU MPST MAG CBR1 PIGT DBNDD2 SCARB2 CPNE2 KIAA1755 RAPGEF5 ADGRE5 ABHD17B KLK6 SHROOM1 SLC6A9 TLE4 GPR37 CDR2L LZTS2 TMEM140 AMER2 FEZ1 NDRG1 JADE3

Column: 41598_2025_89390_MOESM1_ESM.pdf-11-ZNF274
Genes (36): ZCCHC2 TMEM79 MID1IP1 ATP11A FBXO7 TSPAN15 SUN2 FRMD8 JUP ENDOD1 PAQR4 ANKS6 SSH3 RASSF2 LLGL1 LLGL2 ACTL6A NIPAL4 MINDY1 KIF13A OCA2 POC1B PSEN1 SLCO3A1 PTGDR MYCN CERS2 TTYH2 CHADL H2AJ OLIG2 DEPTOR CLIC4 PLOD3 VWA1 PLAAT3

Column: 41598_2025_89390_MOESM1_ESM.pdf-11-SLC31A2
Genes (36): PRTFDC1 GJB1 FA2H OPALIN DYNC1I2 SLC22A15 TST TRIOBP TMTC2 GEMIN8 SIRT2 MEGF10 GLTP HSPA2 ANLN HEPACAM CNTNAP4 TTC7A DISC1 TMTC4 MAT2A KDSR OLIG1 NENF DNM2 TMEM218 CRTAP RBP7 RDX ANKRD40 SLC10A7 NINJ2 GALK1 TRIM56 S100B MAP4

Column: 41598_2025_89390_MOESM1_ESM.pdf-11-PAIP2B
Genes (37): SPATA6 SHTN1 NCKAP5 LGR5 IKZF2 EVA1C CTNNA3 CDK5RAP2 FMO4 NACAD ATP10B TCP11L2 LMTK1 SALL1 ZCWPW1 FRYL CREB5 SREBF1 TRPM6 PKP4 CDK6 MYO9B ANKRD44 CPOX CNKSR3 TMC7 AASS CCP110 NXPE3 FANCB PTGDR ZNF276 THBS2 CLCN2 PPP1R14A HIPK2 CHD7

Column: 41598_2025_89390_MOESM1_ESM.pdf-12-KHNYN
Genes (39): CAPN2 ITPKB SLC39A11 MPEG1 FUCA2 UBA7 CARD8 IRAK4 WDR81 LILRA1 TSPO PLCG2 SLC16A3 MORC4 WDFY2 AK2 LAPTM5 SNX18 ALAD TREM2 PADI2 SLC8B1 PHKA2 CRADD TP53INP1 SYK ROM1 NOTCH1 CSF2RA FGF1 IL12RB1 TLN1 PATZ1 HLA-DMA MYO1F ST6GAL1 SNX1 TJP1 CD37

Column: 41598_2025_89390_MOESM1_ESM.pdf-12-PTBP1
Genes (39): TYROBP SLC38A10 RASSF1 SELENOS TLR1 GAB3 LILRB1 ARHGAP45 SPI1 SELPLG CSF1R SLC15A4 SLC9A9 PLCB2 ARHGAP4 FYB1 C3 CTSC DOCK8 TMEM156 PIK3R5 EFCAB14 GPRC5B IRF5 ASCC1 MYO10 DEF6 AOAH ABCD4 REEP4 NCKAP1L SPRTN PLEKHB1 IFI16 ATP11C DHFR2 NFAM1 ITGAM TRIM38

Column: 41598_2025_89390_MOESM1_ESM.pdf-12-Unnamed_0
Genes (35): SLC26A9 CD38 TRIM47 KCNJ2 MATN2 TNC SRPX HOMER3 RGL2 FAM111A PIEZO1 CHST6 GLIPR2 FOLH1 TIPARP MCM5 TJP2 RASL12 PLEKHG3 PLPP4 TF VCAN CRYAB ABCC4 LAMA1 CA14 STK3 SLC4A2 RIN2 VAMP3 CNDP1 RIPK3 PALD1 PLA2G4C GAMT

Column: 41598_2025_89390_MOESM1_ESM.pdf-12-MAP7
Genes (38): LIPE THEMIS2 ZDHHC9 FOXO4 GSTZ1 MAP3K11 ACSS2 LITAF SEMA4C MYOT LHPP MAGT1 NAGLU PTGDR DYSF MTMR10 ST3GAL4 SPTLC2 TARS3 KIF1C MAP4K4 PLCL1 SHKBP1 ACER3 MYO18A CUEDC1 CNP PDE1C HTATIP2 SEPTIN8 HIP1 EDIL3 TMEM38B ZNF3 FAM222A RFFL POPDC1 ENTPD5

Column: 41598_2025_89390_MOESM1_ESM.pdf-12-PDE8A
Genes (37): EFS BIN1 SYNJ2 SEMA6A NPC1 DUSP10 TSEN54 UAP1L1 AGA RENBP SMIM5 ERMP1 DIP2B GPR62 STXBP3 PLPP2 NCAPD2 GARRE1 PCSK6 INPP1 SPDL1 CFL2 BCAS1 CCNE2 C10orf90 HAPLN2 DPYSL5 MCAM RNH1 TGFB3 PAQR6 SLC12A2 PLIN3 IFIT2 NKX6-2 PRKCQ ZNF536

Column: 41598_2025_89390_MOESM1_ESM.pdf-12-CAT
Genes (39): NEK7 PPIF RAB9A ERBIN GALC C8orf88 IFT88 CRYBG3 LIFR AGTRAP AAMDC TRAK2 HMG20B WASHC5 NT5C VASH1 FLNB DOCK1 AP3B1 CDH20 IQGAP1 RNF141 LBR ZNF813 FAM227B KIAA1958 CRYL1 RCBTB1 HEY2 DERA EGLN3 HNRNPF LATS2 BBIP1 HSD17B4 MYH14 NEDD1 CTPS2 THAP9

Column: 41598_2025_89390_MOESM1_ESM.pdf-12-ATF7
Genes (38): CCR1 RAVER1 HBEGF DHCR7 SLC16A1 ORMDL2 ADPRH NKD1 NPC2 SASH3 MAP4K1 TMIGD3 ABHD6 DIPK1C C14orf93 BAMBI RIN3 XKR8 LST1 PIK3CG SMAD9 PTGDR TAP1 LCP1 ABCG1 DOCK4 PIK3AP1 HMOX1 PLIN2 TOR4A GAREM1 PDIA4 PILRA PIR LRRC25 TNFRSF1B BCHE PLEK

Column: 41598_2025_89390_MOESM1_ESM.pdf-13-SLC48A1
Genes (22): ZNF652 RNASE1 SOX10 CSRP1 RRBP1 RNF13 RBPJ MICALL1 LAMP2 RHBDL2 ABL1 LIPA LGI3 FGFR2 BTBD16 SLC25A1 CYTH1 SYNGR2 CENPB BBX DOHH SGK2

Column: 41598_2025_89390_MOESM1_ESM.pdf-13-ERF
Genes (22): ZBTB7B SLAIN1 BAZ1A MYO1E CTNNA1 PDE11A TSSK6 STAMBP SECISBP2L DNAH17 RGS3 PLP1 PMP22 RFTN2 ERLN BRCA1 FAM234A KLHL32 AFMID FAM53B LSMEM2 ANKIB1

Column: 41598_2025_89390_MOESM1_ESM.pdf-13-Unnamed_0
Genes (22): LMNA FNTB NIPAL3 RALGDS APOD ZEB2 CPPED1 HARBI1 SHB ERMN OCA2 WIPF1 RTKN PRR18 GLDN PTGDR TRAF4 ZNF619 JOSD2 ENPP2 CLRN3 SHC4

Column: 41598_2025_89390_MOESM1_ESM.pdf-13-FUT4
Genes (21): UNC5C POLM DAPK2 PTGDR SYVN1 PIK3C2B ADAM15 NKAIN2 ZBED3 SRGAP2B POLD1 LPAR1 GPSM2 CLN8 NADSYN1 ZBTB3 PPP2R1B NICOL1 TMEM39A DIPK2B PLEKHF1

Column: 41598_2025_89390_MOESM1_ESM.pdf-13-MYRF
Genes (23): ITGA2 LDLRAD3 PRIMA1 ICOSLG ASPA PIEZO2 PTGS1 TP53TG5 CLCA4 QDPR TJAP1 NKX2-2 TMEM139 ADGRE2 CD84 KCTD11 ADARB2 GINS4 PLEKHH1 ADAMTS4 C1QC SYNE3 DLL1
